Paper: PMC11347596
Gene lists read by software from the paper's tables and supplementary files (Rummagene). Names were converted to human gene symbols, whatever the organism studied; row order is not kept.

Column: 41467_2024_51258_MOESM1_ESM.pdf-9-Unnamed_0
Genes (5): SEC22B, API5, PPM1B, FEN1, ALG5

Column: 41467_2024_51258_MOESM1_ESM.pdf-9-Unnamed_5
Genes (5): PLCB3, SHKBP1, MON1B, PJA2, DUSP3

Column: 41467_2024_51258_MOESM1_ESM.pdf-11-DARS
Genes (7): GSTK1, RRM1, BTF3, USP39, DAP3, AUP1, POLR2B

Column: 41467_2024_51258_MOESM1_ESM.pdf-11-AC099811_2
Genes (7): CHCHD3, MGRN1, SCARB2, EAPP, GRSF1, RBM12, TCEAL8

Column: 41467_2024_51258_MOESM1_ESM.pdf-13-Unnamed_5
Genes (12): TMEM248, TNFRSF10B, YWHAB, SRSF10, IDH3A, CHMP5, PRMT2, PARP4, MTOR, ARPC3, WRNIP1, THUMPD3

Column: 41467_2024_51258_MOESM5_ESM.xlsx-SupplementaryData2-Gene
Genes (303): TRIM27, PPP1R10, MCM3AP, U2SURP, ZMAT2, EHMT1, TMEM70, FUBP3, DCUN1D5, POLR2B, USP22, DNAJC7, CCT5, CDC16, CLTA, COPG1, SDC3, MPST, DUSP3, AACS, NEDD8, NCKIPSD, USP15, MAP1LC3B, DAP3, SNAP23, TTYH3, MAP1B, GTF2I, RPL8, HSPA4, PPDPF, MOSPD3, NCLN, HCFC1, TMX3, METAP1, MCM3, TMEM165, CNPY2, CPSF3, NASP, TOR1A, CHORDC1, C5orf22, ATP5PF, MED17, EXOC4, RELA, ATP5PD, HMG20A, EAPP, SUCLA2, TIPRL, PSME1, PPP1R12A, ADRM1, PITPNA, SUZ12, SELENOW, CLNS1A, RBM12, SRP14, RAD23B, FAM234A, FLII, TSPAN14, SNX1, YWHAZ, MGRN1, MELK, ITFG1, WRNIP1, RAB5IF, USP39, UBXN4, RUVBL1, AMOTL1, ETF1, STAM, PSMC4, RARS1, IER3, TMED3, PUM1, MAPKAPK3, STYX, KDSR, MRPL20, PPM1B, TRAM1, NMT1, IP6K2, BZW2, SCAF11, NOB1, EIF2B1, AQR, SELENOS, TRIP10, PLCB3, MAP4K3, SUGP2, CHSY1, HUWE1, GTPBP1, SMARCD1, SRSF10, ARMC8, GSTK1, SEC22B, THOP1, C19orf53, DIS3, MBD3, API5, NUP98, ANP32E, FKBP5, AVEN, CCDC137, YY1, COX7C, STK35, PARP4, TXNDC5, TSR2, MALSU1, RPL37A, NAA15, THUMPD3, ADD1, AUP1, TCEAL8, KCTD2, PPA2, SFPQ, BCKDK, ARPC3, ANP32A, PPCS, CBFB, SF3B2, MRPL19, TCERG1, GNA13, NDFIP1, NELFCD, PAK2, SKIC3, TMEM59, SEPHS2, NRAS, TRMT2A, MSN, SMU1, BICD2, AK1, CDC6, KIFBP, PHC1, BNIP3L, YWHAB, MTOR, RABGEF1, TOP2A, DNTTIP2, DIAPH1, DNAJC15, TPTEP2-CSNK1E, SCARB2, ELAC2, CBR1, SNRPC, PRPF8, PJA2, SRSF6, SAE1, RPL15, CSNK1E, VPS53, KIAA1143, ETFA, SKA3, TIMMDC1, ERO1A, LYPLA1, MON1B, CHMP5, SENP3, CDC34, SRPK2, UBLCP1, CHMP2B, SSRP1, OSER1, RAD23A, SIGMAR1, HNRNPAB, MPHOSPH8, PAFAH1B2, ARGLU1, HNRNPR, ESYT2, SUPT20H, TERF2IP, TMEM248, COTL1, AEBP1, NPM1, MRPS6, HNRNPLL, DCTN6, SLC49A4, PHLDB1, TBC1D23, MLEC, TRA2B, TRAPPC5, BTF3, ACBD3, NADSYN1, NLN, ALG5, RRM1, MRPS35, FDFT1, TNFRSF10B, UCKL1, YKT6, SPATS2L, PLAA, INTS3, NMRAL1, IQGAP1, COPS2, DNAJC8, GFPT1, PSPC1, RPL26L1, ICMT, HMGB1, SH3PXD2B, HSPH1, LAMB1, PPHLN1, BLVRA, SHKBP1, HMGB3, ARHGAP35, RPRD1A, CHAF1A, ACIN1, ERP44, S100A10, CHCHD3, CCDC124, DHRS7, VPS51, EVA1B, CLSTN1, SKIC8, UTP18, NANS, EIF4A2, PRKCSH, AP2M1, SF3A2, LAMTOR1, GRSF1, REX1BD, CLPX, MICU1, IGF2BP3, FEN1, PRELID3B, CBX3, RLIM, PPIL4, WASF2, SNX17, KARS1, SNRPE, RNPS1, TOMM40, DARS1, PPP2CA, IDH3A, RSL24D1, CACYBP, ALG3, PRMT2, SAR1B, ADAM10, RPS5, RFC2, NUDC, SSB, MRPL12, GCN1, ACAA1, RHOC, HEBP2
